Paper: PMC6384242
Gene lists read by software from the paper's tables and supplementary files (Rummagene). Names were converted to human gene symbols, whatever the organism studied; row order is not kept.

Column: Table_3.DOCX-0-Gene_name
Caption: Click here for additional data file
Genes (306): A4GALT ACE ACKR1 ALB ALYREF AOC3 APOA1 APOL6 ARAP3 ARG1 ARHGAP4 ARHGDIA ARHGDIB ARID1A ASAP1 ATF3 BAG3 BATF3 BAX BCL2 BIRC2 BIRC3 C1R C3 C8A C8B C9 CASP3 CASP8 CCDC88B CCL11 CCL2 CCL3 CCL3L1 CCL4 CCL8 CCN2 CCNA1 CCR3 CCR5 CCT3 CCT5 CCT7 CD209 CD28 CD36 CD4 CD46 CD81 CDC42 CDH1 CDKN1A CDKN1B CFD CFH CFP CISH CLEC5A COPS6 CORO1A CP CR1 CRP CSF2 CTSZ CX3CR1 CXCL10 CXCL12 CXCL8 CXCR1 CXCR4 CYLD CYP2A6 CYP3A4 DAG1 DCTN4 DDX60 DEFB4A DHCR24 DNAJC7 EHMT2 EIF2AK2 EIF3B EIF4A1 EIF4EBP1 EIF6 EMG1 F2 FAS FCER2 FCGR2B FLOT1 FTCD FUT2 GADD45A GBP1 GJB2 GNAS GSN GTF3A GYPC HBB HDGF HERC5 HERC6 HFE HGF HLA-B HLA-C HLA-DPA1 HLA-DPB1 HLA-DQA1 HLA-DRB1 HMGCR HMOX1 HP HSP90AA1 HSP90AB1 HSPA9 HSPB1 HSPD1 HSPH1 ICAM1 ID3 IFI27 IFI35 IFI6 IFIH1 IFIT1 IFIT2 IFIT3 IFIT5 IFITM3 IFNA1 IFNA2 IFNAR1 IFNAR2 IFNB1 IFNG IKBKG IL10 IL10RB IL12B IL12RB1 IL15 IL18 IL1A IL1B IL2 IL23R IL2RA IL4 IL4R IL5 IL6 ILF2 IRAK4 IRF7 IRGM ISG15 ITGB6 KIR3DL1 KMT2C KPNB1 KRAS LAMP3 LDLR LMNA LOX LOXL2 LPL LSS LTA LTBR LY6E LYN MAPK1 MAPK3 MASP2 MAZ MBL2 MC3R MCL1 MDM2 MICB MMP2 MPO MX1 MX2 MYC NCR3 NCSTN NECTIN1 NOS2 NPC1 NUP88 OAS1 OAS2 OAS3 OASL ODC1 OPRM1 PBX1 PC PDE12 PEG3 PIK3R1 PLAT PLCE1 PLD2 PLSCR1 PPIB PRDX1 PRKN PRPF8 PSEN1 PSENEN PSMA4 PSMA5 PSMA6 PSMB10 PSMB4 PSMC3 PSMC5 PSMD13 PSMD3 PSMD6 PSMD8 PSME1 PSME2 PSME3 PSME4 PTCH1 PTPRC PTPRZ1 PVR RAB11B RAB32 RAG1 RAN RANBP1 RAPGEF3 RASSF1 RET RIGI RNASE3 RNF43 RSAD2 SALL3 SAMD9 SARM1 SCARB1 SCN9A SCO2 SERPINA1 SERPING1 SF3A3 SFPQ SIGLEC1 SIRT1 SLC11A1 SLC22A3 SLC22A4 SLC22A5 SLC4A1 SMAD4 SMARCA4 SNRPD3 SOD1 SP110 SRF SRSF1 SRSF9 STAT1 TAF9 TBCE TCF3 TDRD7 TF TFRC TICAM1 TIMP3 TIRAP TLR1 TLR2 TLR3 TLR5 TLR9 TNF TNFAIP6 TNFRSF18 TNFSF10 TP53 TREM2 TREX1 TRIM22 TRIM5 TYROBP U2AF1 UBE2L3 UBE2L6 UNC93B1 VAMP7 XAF1 YY1 ZMPSTE24

Column: Table_2.DOCX-0-Gene_name
Caption: Click here for additional data file
Genes (449): ABCC2 ABCC4 ABCC5 ABCC8 ABCG2 ACAN ACE ACKR3 ACP3 ACP5 ADAMTS13 ADAR ADCY7 ADIPOQ ADORA2A AFF3 AGER AGT AHR AICDA AIFM1 AIRE ALB ALDOB ALOX12 ALOX5 ANKRD9 ANXA3 APOA1 APOBEC3A APOE AQP9 AREG ARID5B ATIC AURKB AVL9 B2M B3GNT2 B3GNT9 B4GALT5 BACH2 BAIAP2L1 BANK1 BCHE BDKRB2 BGN BLK BMP4 BMP6 BTG1 BTG3 C1GALT1C1 C1QA C1QB C1S C2 C3 C4A C4B C8B CALD1 CAMSAP1 CARD9 CASP10 CASP12 CASP8 CAT CAV2 CBLB CCL2 CCL20 CCL21 CCL5 CCL8 CCN1 CCN2 CCR5 CCR6 CD14 CD163 CD2 CD226 CD24 CD244 CD28 CD3E CD40 CD40LG CD44 CD5 CD6 CD83 CD8B CDK6 CFB CFHR1 CHAT CIITA CLDN11 CLEC16A CLU CNR1 COL1A1 CORO1C COXFA4L2 CP CR2 CREM CRP CSF2 CSK CTLA4 CTSD CTSH CTTN CXCL1 CXCL2 CXCL6 CXCL8 CXCR2 CXCR3 CXCR4 DAPK1 DDIT3 DDIT4 DDX6 DEF6 DEFA5 DGKQ DHFR DNASE1 DNASE1L3 DUSP1 DUSP2 DUSP4 DYSF EGF EGR1 EIF2AK3 ELF2 ENO1 EPO ETNK1 ETS1 ETV6 F2 F8 FAM20A FAS FASLG FAXDC2 FBL FCGR1A FCGR2A FCGR2B FCGR3A FCGR3B FCHSD2 FCRL3 FGF21 FKBP5 FOS FOSB FOSL2 FOXD3 FOXM1 FOXP1 FOXP3 FPGS GAA GADD45A GART GATA3 GC GDF5 GFAP GGH GIN1 GLIS3 GMPR GP1BB GPR183 GPRC5A GRK2 GRK6 GSDME GTF2I H2AC8 HARS1 HBEGF HCLS1 HLA-B HLA-DPB1 HLA-DQA1 HLA-DQA2 HLA-DQB1 HLA-DRA HLA-DRB1 HMGCR HNF1A HOXD10 HOXD11 HOXD13 HP HPSE HPX HSD11B1 HSD11B2 HSPA6 HSPA9 ICAM1 IFIH1 IFNA2 IFNB1 IFNG IGF1 IGF1R IGFBP3 IKZF1 IKZF3 IL10 IL12A IL12B IL13 IL17A IL18 IL19 IL1B IL1RN IL2 IL20 IL21 IL21R IL22 IL23A IL27 IL2RA IL2RB IL4 IL5 IL6 IL6R IL6ST IL7 IL7R IL9 INS IRAK1 IRAK1BP1 IRF5 IRF8 ITCH ITGA2B ITGA6 ITGAM ITGB6 ITSN2 JAZF1 JMJD1C JUN KAT6B KCNJ10 KCNJ11 KIF15 KIF1B KIF5A KLF4 KRAS KRT19 LCN2 LEP LHFPL2 LHX2 LY96 MAB21L2 MAD1L1 MAFF MAML2 MAN2B1 MAP2 MAPK1 MARCKS MBP MERTK MIF MMEL1 MMP10 MMP12 MMP2 MMP9 MPO MSN MTHFR MTSS1 MUSK MYZAP NCF1 NCF2 NDEL1 NFE2L2 NFKBIL1 NLRP1 NOS1 NOS3 NR4A2 NR4A3 NRAS NRG1 OAS1 OCLN OLR1 OSM P2RX7 P2RY12 PACSIN2 PADI4 PAX4 PCYT1B PDCD1 PECAM1 PER1 PF4 PGM5 PHIP PHRF1 PIGR PLAU PLAUR PLB1 PLD4 PLEK PLK2 PLOD2 POLG POMC PON1 POU3F1 PPARA PRC1 PRDM1 PRKCQ PRL PROS1 PRTN3 PTGS2 PTK2 PTPN2 PTPN22 PTPRC PTTG1 PXK RAB8A RAG1 RANBP2 RAP2A RAPSN RASGEF1B RASGRP1 RASGRP3 RBM47 RBP3 RBPJ RCAN1 REL RERE RGMB RNASEH2A RNASEH2B RNASEH2C RNASET2 RNF103 RUNX1 RUNX2 SAMHD1 SCD SELE SERPING1 SH2B3 SIAE SIK1 SIPA1L1 SIRT1 SLC11A1 SLC22A4 SLC25A12 SLC29A3 SLC2A3 SMAD3 SMS SOD2 SPRED2 ST6GALNAC2 ST6GALNAC5 STAB1 STAT1 STAT3 STAT4 STIM1 STS SUMO4 TCF7 TCF7L2 TERT TFDP1 TFPI TFPI2 TG TGFB1 TGFB2 THBS1 TIMP1 TLE3 TLR2 TLR5 TMPO TNF TNFAIP3 TNFAIP6 TNFAIP8 TNFRSF10C TNFRSF11B TNFRSF14 TNFRSF1A TNFRSF4 TNFSF13 TNFSF14 TNFSF4 TNIK TNIP1 TRAF1 TRAF6 TREX1 TSHR TTLL5 TUBB2A TXNDC5 TXNIP TYK2 UBE2E1 UBE3C VAV3 VCAM1 VEGFA VSIG4 WASF3 WWOX ZFAT ZFC3H1

Column: Table_1.DOCX-0-Gene_name
Caption: The names of the individual genes per immune health endpoints are depicted in the **Supplementary Tables 1**  Click here for additional data file
Genes (148): ACTL9 ADAM23 ADCY2 ADCYAP1R1 ADRB2 AHR ALB ALDH2 ALOX5 AREG ARG1 ARG2 ASPG BCL2 BGLAP C1S CAPN14 CARD11 CAT CCL11 CCL17 CCL2 CCL22 CCL24 CCL26 CCL5 CCL8 CCR3 CCR5 CD14 CDH17 CHI3L1 CST1 CTNNA3 CXCL1 CXCL10 CXCR3 CYSLTR1 CYSLTR2 DNAH5 DNMT1 EDN1 EMSY F12 FCER1A FCER2 FLG FOXJ1 GLB1 GSTM1 GSTP1 HERC2 HLA-DPB1 HLA-DQB1 HLA-DRB1 HLA-G HMOX1 HNMT HRH1 HSD11B2 HSPA5 ICAM1 IFNG IKZF3 IL10 IL12B IL13 IL15 IL18 IL1B IL1RN IL21R IL33 IL33R IL4 IL4R IL5 IL6 IRAK3 KIF3A KNG1 KRT19 LTB4R LTC4S MAPK8 MMP10 MMP9 MPO MS4A2 MUC7 MYB NLRP3 NOS2 NQO1 ORMDL3 OVOL1 PARP1 PDE4B PDE4D PHF11 PLA2G7 PLAT PLAU PPARA PPP2CA PTEN PTGDR PTGDR2 PTGER2 PTGIR PTGS1 PTGS2 PTPN6 PYHIN1 RAD50 RNASE3 S100A8 SCGB1A1 SCGB3A2 SELE SELP SERPINE1 SERPING1 SLC11A1 SLC30A4 SLC39A4 SOCS3 SOD1 SOD2 SPINK5 SPRR2B STAT6 TBX21 TBXA2R TENM3 TGFB1 TIMP3 TLR4 TNC TNF UPP1 VCAM1 VEGFA VNN1 VNN2 WDR36 XPNPEP2 ZNF365
